Paper: PMC5263134
Source: Rummagene, which extracts columns of genes from supplementary tables. Genes are given as human symbols even where the study used another organism, and not in the table's order.

Column: Table2.DOCX-0-Genes
Caption: innate immunity, response to stress, the cell cycle, cell signaling, and cell death (Table **S2**)  Click here for additional data file
Genes (29): DPM1, COA6, SACS, IRF9, CD4, NFKB1, FKBP8, GSTP1, TRPC1, SYVN1, TEK, LENG8, GNB1, FYN, HMGN2, CNTRL, DPYD, DDX5, PUF60, ATM, APBA1, PTK7, RRAGB, PGS1, PRR3, HEY1, CALR, INF2, TSNAX
